Paper: PMC5666804
Source: Rummagene, which extracts columns of genes from supplementary tables. Genes are given as human symbols even where the study used another organism, and not in the table's order.

Column: ijms-18-02122.nxml--Marker_Gene; ijms-18-02122.nxml--Marker
Caption: reverse, and 1 U Dream Taq (ThermoFisherScientific) in a final volume of 25 µL. **Table 4**  Gene name, accession number, primer sequences and amplicon size of genes used for expression analysis of aMSCsβ-ACTINCD44CD29CD90CD45CD34CD73CD13CD133CD105CD31Oct-4IL1-RaSDF-1CXCR4TSG-6STC-1
Genes (12): ANPEP, CD34, CD44, CXCR4, ITGB1, NT5E, PECAM1, POU5F1, PROM1, PTPRC, THY1, TNFAIP6
